Paper: PMC12514339
Source: Rummagene, which extracts columns of genes from supplementary tables. Genes are given as human symbols even where the study used another organism, and not in the table's order.

Column: FSN3-13-e70985-s004.xlsx-Sheet1-HPRT1
Genes (704): A1CF ABCB11 ABCC1 ABCC11 ABCC2 ABCC3 ABCC4 ABCC5 ABCC6 ABCC8 ABCD1 ABCG2 ABL1 ACAA1 ACAA2 ACAD8 ACADM ACADVL ACAT1 ACAT2 ACSM2B ACTN4 ADA ADH1B ADIPOQ ADK ADRA2A ADRB2 ADRB3 ADSL ADTRP AFG2B AGL AGPAT2 AGT AGXT AICDA AIRE AKT2 ALB ALDH16A1 ALDH2 ALDOB ALG1 ALG11 ALG14 ALG2 ALG6 ALK ALMS1 ALPK1 AMPD1 AMPD2 AMPD3 ANKK1 ANO5 ANO6 ANXA5 APEX1 APOA1 APOA4 APOB APOC3 APOE APRT ATF3 ATG2A ATIC ATP6AP1 B2M B3GNT4 B4GALT1 BAX BAZ1B BCAS1 BCL2 BCL2L1 BCL2L11 BCL6 BCR BDH2 BIRC2 BIRC3 BIRC5 BIVM-ERCC5 BLK BLOC1S4 BMI1 BRCA1 BSCL2 C16orf54 C17orf78 CACNA1S CALCA CAMKMT CAND1 CARMIL1 CASP3 CASP8 CASP9 CASQ1 CASR CAT CAVIN1 CBS CCL2 CCNA2 CCND2 CCND3 CCNH CCR1 CCT6B CD14 CD19 CD27 CD38 CD40 CD40LG CD44 CD46 CD55 CD59 CDC42BPG CDK1 CDK4 CDK5RAP3 CDK6 CDK7 CDKN1A CDKN1C CDKN2A CDKN2B CENPF CEP19 CEP192 CFAP298 CFLAR CFTR CHD4 CHKA CHKB CIDEC CIMAP3 CLCN5 CLDN16 CLDN19 CLNK CNTN4 CNTN5 COG2 COL1A1 COPS4 COPS5 COPS6 COPS8 CPT2 CR2 CRH CRHBP CRP CSF3R CSRNP3 CST9 CST9L CSTF1 CTLA4 CTR9 CUL4A CUL4B CXCL13 CXCL8 CXCL9 CXCR3 CXCR4 CXCR5 CYB5B CYP11A1 CYP11B2 CYP17A1 CYP1A1 CYP1A2 CYP21A2 CYP27B1 CYP2C19 CYP2C8 CYP2C9 CYP2D6 CYP2E1 CYP3A4 DARS2 DBNDD1 DCT DDB1 DDB2 DDC DDRGK1 DDX1 DDX23 DES DGUOK DHX9 DNAH8 DNM1L DNM3 DNTT DPEP1 DRD2 DRD5 E2F4 ECHS1 EDN1 EN1 ENO3 EP300 EPGN EPO ERCC1 ERCC2 ERCC3 ERCC4 ERCC5 ERCC6 ERCC8 ESRRB ETFDH ETV5 EXOSC4 F2RL1 F5 F8 FAM53A FAS FASLG FASN FBP1 FBP2 FCER2 FCGR2B FCHO2 FCRL5 FEN1 FHL3 FIMP1 FIP1L1 FSIP1 FTH1 FTL FXYD2 G6PC1 G6PC2 G6PC3 G6PD GAA GAL GATAD2A GATAD2B GBE1 GCG GCK GCKR GDA GDF15 GGNBP2 GGT1 GHRL GJA4 GK GK2 GLIS3 GNAS GNB3 GPATCH8 GPR161 GPT GRHPR GSR GTF2H1 GTF2H2 GTF2H3 GTF2H4 GYG1 GYG2 GYS1 GYS2 H2AC20 HADH HADHA HADHB HAVCR1 HBG2 HDAC1 HELLS HFE HIBCH HIRIP3 HLA-B HLCS HMGCL HMGCLL1 HMGN1 HNF1A HNF1B HNF4A HNF4G HNRNPU HOGA1 HPRT1 HSD17B10 HSD3B2 HTR1A HTR2A HTR3A ICAM1 ID2 ID3 IFI27 IFNA1 IFNG IFT172 IFT25 IFT27 IFT74 IFT81 IGF1 IGF1R IL10 IL10RA IL18 IL1B IL1R1 IL1RAPL1 IL1RAPL2 IL37 IL4 IL6 IL6R IL7 IMPDH2 INPP5D INS IQSEC2 ITGA4 JAK2 JUN KCNJ1 KCNJ11 KCNJ16 KCNQ1 KCNT1 KHK KIF12 KIF22 KL KLF11 KLF2 KLF4 LCK LCN2 LDHA LDHD LEP LGALS1 LHX1 LIPC LIPE LMAN1 LMNA LOC102723407 LOC124904333 LPCAT3 LPL LRIG1 LRP2 LYN MALRD1 MAN1B1 MAOA MAPK1 MAPK8 MAT1A MB MBD5 MC2R MCAM MCFD2 MCL1 MDM2 MECP2 MEFV MLXIPL MMAA MME MNDA MOGS MPDU1 MPI MPP1 MS4A1 MSMB MT-ND2 MTHFR MUC1 MYB MYBL1 MYC MYCN MYO5B NDUFAF2 NEDD4 NEK3 NELFCD NEUROD1 NFAT5 NFATC1 NFKB1 NFKBIA NGF NHLRC1 NIPSNAP2 NLRP3 NME1 NME2 NOS3 NPHP1 NPHP3 NPHP4 NPPA NPPB NQO1 NR0B1 NR5A1 NSFL1C NSUN3 NT5C2 NUCLEOLIN NUDT10 OCRL OGG1 OR1E2 ORM1 OTC P2RX7 PAAF1 PANK2 PANX1 PARP1 PARP2 PAX2 PAX4 PAX5 PAX8 PC PCBD1 PCYT1A PDGFRA PDLIM7 PDX1 PDZK1 PFKL PFKM PFKP PGAM2 PHKA1 PHKA2 PHKB PHKG1 PHKG2 PIK3C2A PIK3CG PKD2 PKHD1 PLAT PLIN1 PMM2 PMS2 PNP POLD1 POLI POLM POLR1A POLR1C POLR2A POLR2B POLR2L POMC PPARG PPAT PPM1B PPP1R3A PPP1R3B PPP1R3D PRDM1 PREPL PRKRIP1 PRPF3 PRPS1 PRPS1L1 PRPS2 PRRT2 PRTFDC1 PSMB9 PSMC5 PSMD3 PTCH1 PTF1A PTGS2 PTH PTPN22 PTPN6 PYCARD PYGB PYGL PYGM R3HDM2 RABL2A RAG1 RB1 RBBP4 RBL2 RBP4 RBX1 REN RFX1 RFX2 RFX3 RFX6 RILPL1 RIPK1 RNF25 RREB1 RUNX1 RYR1 RYR3 S100A9 SARS1 SARS2 SEC61A1 SEC63 SERPINA1 SERPINE1 SETD2 SETDB1 SF3B1 SFMBT1 SGCE SH2B1 SH2D1A SHLD2 SHROOM3 SIPA1L3 SIRT1 SLC10A1 SLC12A1 SLC12A3 SLC15A1 SLC16A1 SLC16A7 SLC16A9 SLC17A1 SLC17A3 SLC1A4 SLC1A5 SLC22A1 SLC22A10 SLC22A11 SLC22A12 SLC22A13 SLC22A2 SLC22A5 SLC22A6 SLC22A7 SLC22A8 SLC25A26 SLC26A1 SLC28A2 SLC29A1 SLC29A2 SLC2A12 SLC2A5 SLC2A6 SLC2A9 SLC34A1 SLC35C1 SLC37A1 SLC37A3 SLC37A4 SLC3A1 SLC3A2 SLC44A3 SLC4A4 SLC4A5 SLC67A1 SLC6A19 SLC6A3 SLC7A10 SLC7A11 SLC7A13 SLC7A14 SLC7A5 SLC7A6 SLC7A7 SLC7A8 SLC7A9 SLC9A7 SLCO1A2 SLCO1B1 SLCO1C1 SLCO2B1 SMARCA1 SMARCA2 SMARCA4 SMARCA5 SMO SNAPIN SOD1 SOX11 SPG21 SSBP3 SSUH2 STAR STAT1 STX5 SUCNR1 SYK SYNRG TAS2R16 TCEA1 TCL1A TCP1 TF TFDP2 TG TGFB1 THAP1 THBD THBS3 TIMP1 TLR2 TLR4 TLR9 TMEM171 TMEM174 TMEM60 TMEM63B TNF TNFRSF10A TNFRSF10B TNFRSF11A TNFRSF11B TNFRSF8 TNFSF11 TNFSF13B TOP1 TOP2A TOP2B TOR1A TP53 TP73 TPH1 TPMT TPO TPP2 TRADD TRIM46 TRIM72 TRPM6 TSC2 TTR TYMS UBA5 UCP2 UFC1 UFL1 UFM1 UFSP1 UGT1A1 UGT1A3 UGT1A9 UGT2B7 UMOD UMPS USP7 UVSSA VEGFA VWF WDR1 WDR72 WFS1 XBP1 XDH XIAP XPA XPC XRCC4 XRCC5 YY1 ZAP70 ZMPSTE24 ZNF518B ZNF724 ZNF730 ZNF780B ZNHIT3 ZPBP2

Column: FSN3-13-e70985-s005.xlsx-classification-isoliquiritigenin
Genes (70): ABCB1 ABCC1 ABCG2 ACHE AHR AKR1B1 AKR1C3 ALDH2 ALOX12 ALOX15 ALOX5 AMY1A APP ARG1 BACE1 CBR1 CCNB1 CCNB2 CCNB3 CD38 CDK1 CDK2 CDK6 CFTR CHRNA7 CSNK2A1 CTSL CYP19A1 CYP1B1 DHODH EGFR ESR1 ESR2 ESRRB F3 FLT3 FNTA FNTB GLO1 GRK6 HSD17B1 HSD17B2 IGF1R IGFBP3 KCNA3 KCNMA1 KDM4E MAOA MAOB MGAM MMP12 NOS2 NOX4 PDE4D PDPK1 PIM1 PTGS2 PTPN1 PTPRS SLC22A12 SNCA STS TERT TLR9 TNKS TNKS2 TOP1 TUBB1 TYR XDH

Column: FSN3-13-e70985-s005.xlsx-classification-DFV
Genes (101): ABCC1 ABCG2 ACHE ADORA1 ADORA3 AKR1B1 AKR1C3 AURKA BACE1 BCHE BCL2L1 CA1 CA12 CA13 CA2 CA3 CA4 CA5A CA5B CA6 CA7 CA9 CALM1 CBR1 CCNE1 CDK2 CDK3 CES1 CES2 CHRNA7 CLK1 CTSB CYP19A1 CYP1B1 CYP2C9 CYP3A4 DNM1 DUSP3 DYRK1A DYRK1B EDNRA ERN1 ESR1 ESR2 ESRRA ESRRB F3 FGFR1 GRM2 GRM5 GSK3B HDAC5 HDAC7 HDAC9 HNF4A HSD17B1 HSD17B14 HSD17B2 IGF1R INSR KDR KIT KLK1 KLK2 MAOB MET MMP12 MMP13 MMP2 MMP3 MMP9 NOX4 NQO2 PDPK1 PGF PIK3CA PIK3CB PLA2G10 PLA2G1B PLA2G2A PLA2G5 POLB PPARG PTGER1 PTGER2 PTGER3 PTGER4 PTGS1 PTPN1 RPS6KA5 RXRA SERPINE1 SHBG SIRT2 SLC5A2 SRC TAS2R31 VCP VEGFA WEE1 YWHAG

Column: FSN3-13-e70985-s005.xlsx-classification-salicylic_acid
Genes (25): AKR1C1 AKR1C2 ALB CA1 CA12 CA13 CA14 CA2 CA3 CA4 CA5A CA5B CA6 CA7 CA9 DAO DPP4 ERN1 ESR2 FUT7 HDAC6 HDAC8 LDHA LDHB MCL1

Column: FSN3-13-e70985-s005.xlsx-classification-baicalein
Genes (103): ABCB1 ABCC1 ABCG2 ACHE ADORA1 ADORA2A ADORA3 AHR AKR1B1 AKR1B10 ALK ALOX12 ALOX15 ALOX5 AMY1A APEX1 APP AR ARG1 AURKB AXL BACE1 BCHE CA1 CA12 CA2 CA4 CA6 CA7 CA9 CALM1 CBR1 CCNB1 CCNB2 CCNB3 CD38 CDK1 CDK2 CDK5 CDK5R1 CDK6 CFTR CSNK2A1 CYP19A1 CYP1A1 CYP1B1 EGFR ESR1 ESR2 ESRRA FLT3 FYN GLO1 GPR35 GRK6 GSK3B HSD17B1 HSD17B2 IGF1R IKBKB INSR KDM4E KDR KIT LCK MAOA MAPK3 MAPT MET MMP12 MMP2 MMP9 MYLK NAE1 NOS2 NOX4 NTRK2 OPRD1 PARP1 PFKFB3 PIK3CG PIM1 PLA2G2A PLA2G4A PLK1 PRKDC PTGS2 PTPN1 PTPRS SIRT1 SLC22A12 SRC ST6GAL1 SYK TACR2 TERT TNKS TNKS2 TOP1 TOP2A TTR TYR XDH

Column: FSN3-13-e70985-s005.xlsx-classification-3_-Methoxydaidzein
Genes (53): ABCB1 ABCC1 ABCG2 ACHE ADORA1 ADORA2A ALDH2 ALOX12 ALOX15 CA1 CA12 CA2 CA4 CA7 CBR1 CDC25B CDC7 CYP19A1 CYP1B1 DUSP3 EGFR ESR1 ESR2 ESRRA ESRRB F10 HSD17B1 HSD17B2 HSP90AB1 HTR2A HTR2C IGFBP3 IL2 MAOA MAOB MCL1 MGAM MIF NOX4 PFKFB3 PLAT PLAU PON1 PPARA PTGS1 PTPN1 PTPRS SLC6A2 STS TBXAS1 TLR9 TYR XDH

Column: FSN3-13-e70985-s005.xlsx-classification-beta-sitosterol
Genes (43): ACHE AR BCHE CES2 CHRM2 CYP17A1 CYP19A1 CYP2C19 CYP51A1 DHCR7 ESR1 ESR2 FDFT1 G6PD GLRA1 HMGCR HSD11B1 NOS2 NPC1L1 NR1H2 NR1H3 NR1I3 NR3C1 POLB PPARD PPARG PTGER1 PTGER2 PTGES PTPN1 PTPN2 PTPN6 RORA RORC SERPINA6 SHBG SLC6A2 SLC6A4 SQLE SREBF2 TBXAS1 UGT2B7 VDR

Column: FSN3-13-e70985-s005.xlsx-classification-sitosterol
Genes (44): ACHE AR BCHE CES2 CHRM2 CYP17A1 CYP19A1 CYP2C19 CYP51A1 DHCR7 ESR1 ESR2 FDFT1 G6PD GLRA1 HMGCR HSD11B1 HSD11B2 NOS2 NPC1L1 NR1H2 NR1H3 NR1I3 NR3C1 POLB PPARA PPARD PPARG PTGER1 PTGER2 PTGES PTPN1 PTPN2 PTPN6 RORA RORC SERPINA6 SHBG SLC6A2 SLC6A4 SQLE SREBF2 UGT2B7 VDR

Column: FSN3-13-e70985-s005.xlsx-classification-methylprotodioscin_qt
Genes (49): ALK ALOX5 AR AURKB CA1 CA2 CASR CCKBR CCNT1 CCR1 CDK1 CYP24A1 CYP2C9 EPHX2 GABRA1 GABRA2 GABRA3 GABRA5 GABRB3 GABRG2 GPR18 GPR55 GSK3A HCRTR1 HCRTR2 HMGCR IGF1R IL2 INCENP KDR MDM2 MMP1 MMP2 MMP3 MMP7 NPC1L1 NR1H2 NR1H3 NR1I2 OPRD1 OPRM1 P2RX3 PDK1 PIK3CB PTGS1 PTPN1 REN ROS1 TTK

Column: FSN3-13-e70985-s005.xlsx-classification--Syringaresinol
Genes (12): ALOX5 CNR2 HIF1A MAPK9 MCL1 PTAFR SHBG SLC5A2 SLC6A2 SLC6A4 SOAT1 SOAT2

Column: FSN3-13-e70985-s005.xlsx-classification-Z_-1-_2_4-dihydroxyphenyl_-3-_4-hydroxyphenyl_prop-2-en-1-one
Genes (47): ABCB1 ABCG2 ACHE AKR1B1 ALDH2 ALOX12 ALOX15 ALOX5 APP BACE1 CBR1 CDK1 CHRNA7 CTSL CYP19A1 DHODH EGFR ESR1 ESR2 F3 FNTA FNTB GRK6 GSTA1 HSD17B1 HSD17B2 IGF1R IGFBP3 KCNA3 KCNMA1 KDM4E MAOA MAOB MAPT NOS2 PDE4D PDPK1 PIM1 PTGS2 PTPN1 SLC22A12 SNCA STS TERT TLR9 TUBB1 XDH

Column: FSN3-13-e70985-s005.xlsx-classification-glucuronic_acid
Genes (26): ADRA1A ADRA1D ADRA2A ADRA2B ADRA2C APH1A APH1B CYP2D6 DRD1 DRD2 DRD3 GLRA1 GLRA2 HTR1B HTR2A HTR2B HTR2C HTR6 NCSTN OPRK1 PPM1A PSEN1 PSEN2 PSENEN RORC VDR

Column: FSN3-13-e70985-s005.xlsx-classification-neoliquiritin
Genes (54): ABCG2 ADA ADAM17 ADK ADORA1 ADORA2A ADORA2B ADORA3 AGTR1 CA1 CA12 CA13 CA14 CA2 CA4 CA5A CA6 CA7 CBR1 CCNA1 CCNA2 CDK2 CYP19A1 CYP1B1 EGFR EIF4A1 EPHX2 FUCA1 GBA1 HRAS HSD17B1 HSPA8 IGFBP3 MAOB MAP3K7 MMP1 MMP12 MMP13 MMP3 MMP7 MMP8 PNP PTPN1 SHBG SLC28A3 SLC29A1 SLC5A1 SLC5A2 SLC5A4 SRD5A1 TAS2R31 TERT TYMP TYR

Column: FSN3-13-e70985-s005.xlsx-classification-2R_-7-hydroxy-2-_4-hydroxyphenyl_chroman-4-one
Genes (92): ABCB1 ABCC1 ABCG2 ABL1 ACHE ADORA1 ADORA3 AKR1C3 ALK ALPG ALPL APP AURKA AURKB BACE1 BCHE BRAF CA1 CA12 CA13 CA2 CA3 CA4 CA5A CA5B CA6 CA7 CA9 CBR1 CCNB1 CCNB2 CCNB3 CCNE1 CCNE2 CDK1 CDK2 CDK4 CDK5 CDK5R1 CES1 CES2 CHEK1 CISD1 CYP19A1 CYP1B1 DAO DPP4 EDNRA EEF2K ERN1 ESR1 ESR2 GCGR GRK2 GRM2 GRM4 GRM5 GSK3B HNF4A HSD17B1 HSD17B3 IGF1R KLK1 KLK2 LNPEP MAOB MAP3K8 MET MMP12 MMP13 PGF PIK3CG PLA2G10 PLA2G1B PLA2G2A PLA2G5 POLB PPARG PTGER1 PTGER3 PTGER4 PTGS1 RPS6KA5 RPS6KB1 RXRA SERPINE1 SHBG SLC5A2 SRC TAS2R31 VEGFA WEE1

Column: FSN3-13-e70985-s005.xlsx-classification-GUP
Genes (17): APH1A APH1B CDK1 FGF1 FGF2 GBA1 HPSE HSP90AA1 LGALS3 LGALS4 LGALS8 NCSTN PSEN1 PSEN2 PSENEN PYGB VEGFA

Column: FSN3-13-e70985-s005.xlsx-classification-diosgenin
Genes (43): ADORA1 ADORA2A ALK AVPR1A CERT1 CFD CYP24A1 CYP2C9 CYP3A4 CYP51A1 DGAT1 FASN IL2 INSR KCNA3 KIT MAPK14 MAPK8 MDM2 MTNR1A MTNR1B NPC1L1 NR1H2 NR1H3 NR1H4 OPRL1 OPRM1 PCSK7 PDE10A PDGFRB PGK1 PIK3CA PIK3CB PIK3CD PIK3CG PTGS1 PTK6 PTPN1 PYGL RASGRP3 SHH SMO TACR1

Column: FSN3-13-e70985-s005.xlsx-classification-4_5-Dihydroxyflavone
Genes (103): ABCB1 ABCC1 ABCG2 ACHE ADORA1 ADORA2A ADORA3 AHR AKR1B1 AKR1B10 ALK ALOX12 ALOX15 ALOX5 AMY1A APEX1 APP AR ARG1 AURKB AXL BCHE CA1 CA12 CA2 CA4 CA7 CA9 CALM1 CBR1 CCNB1 CCNB2 CCNB3 CD38 CDK1 CDK2 CDK5 CDK5R1 CDK6 CFTR CSNK2A1 CYP19A1 CYP1A1 CYP1A2 CYP1B1 EGFR ESR1 ESR2 ESRRA F2 FLT3 GLO1 GRK6 GSK3B HSD17B1 HSD17B2 IGF1R IKBKB INSR KDM4E KDR KIT LCK MAOA MAOB MAPT MET MMP12 MMP2 MMP9 MPI MYLK NAE1 NOX4 NTRK2 OPRD1 PARP1 PFKFB3 PIK3CG PIM1 PLA2G2A PLA2G4A PLG PLK1 PRKDC PTGS2 PTPN1 PTPRS SHBG SIGMAR1 SLC22A12 SRC ST6GAL1 SYK TBXAS1 TERT TNKS TNKS2 TOP1 TOP2A TTR TYR XDH

Column: FSN3-13-e70985-s005.xlsx-classification-4-_1R_3aS_4R_6aS_-4-_4-hydroxy-3_5-dimethoxyphenyl_-1_3_3a_4_6_6a-hexahydrofuro_4_3-c_furan-1-yl_-2_6-dimethoxyphenol
Genes (43): ABL1 ALOX12 ALOX5 BMP1 CASP1 CCKAR CCKBR CDK1 CHEK1 CXCR1 CXCR2 EIF2AK3 FBP1 FCER2 HCK HIF1A MAP3K12 MAPK9 MCL1 MMP1 MMP7 MMP8 MPI MTOR NR3C2 OPRM1 P2RX3 PDK1 PI4KB PIK3CA PIK3CB PIK3CD PIK3CG PLA2G7 PRKDC PTAFR SHBG SLC5A2 SOAT1 SOAT2 SYK TOP1 WEE1

Column: FSN3-13-e70985-s005.xlsx-classification-apigenin
Genes (103): ABCB1 ABCC1 ABCG2 ACHE ADORA1 ADORA2A ADORA3 AHR AKR1B1 AKR1B10 AKT1 ALK ALOX12 ALOX15 ALOX5 AMY1A APP AR ARG1 AURKB AVPR2 AXL BCHE CA1 CA12 CA14 CA2 CA3 CA4 CA6 CA7 CA9 CAMK2B CBR1 CCNB1 CCNB2 CCNB3 CD38 CDK1 CDK2 CDK5 CDK5R1 CDK6 CFTR CSNK2A1 CXCR1 CYP19A1 CYP1B1 DAPK1 DRD4 EGFR ESR1 ESR2 ESRRA F2 FLT3 GLO1 GPR35 GRK6 GSK3B HSD17B1 HSD17B2 HTR2C IGF1R KDM4E KDR LCK MAOA MET MMP12 MMP13 MMP2 MMP3 MMP9 MPG MPO NAE1 NEK2 NEK6 NOX4 PARP1 PFKFB3 PIK3R1 PIM1 PKN1 PLG PLK1 PTGS2 PTK2 PTPRS PYGL SLC22A12 SRC ST6GAL1 SYK TBXAS1 TERT TNKS TNKS2 TOP1 TTR TYR XDH

Column: FSN3-13-e70985-s005.xlsx-classification-2_7-dihydroxy-3_4_-dimethoxyisoflavane
Genes (71): ACVR1 ADAM17 ADORA3 AKR1B1 ALDH2 ALK ALPL AURKA BACE1 BMP1 BRAF CCNB1 CCNB2 CCNB3 CDC25A CDC25B CDC25C CDK1 CDK2 CDK4 CHEK1 CLK1 DNM1 DRD1 DRD3 ERN1 GSK3A GSK3B HDAC1 HDAC10 HDAC2 HDAC3 HDAC4 HDAC5 HDAC6 HDAC7 HDAC8 HDAC9 HSD17B3 HSP90AA1 HTR3A IMPDH1 IMPDH2 JAK1 JAK3 KDM1A KDR MAPK14 MET MIF MKNK1 MMP14 MMP9 MTOR PDE5A PDGFRA PDGFRB PLAA PLK1 PRF1 PTK6 RARA RARG RET RPS6KA2 SRC TGFBR1 TLR9 TRPM8 TYMS WEE1

Column: FSN3-13-e70985-s005.xlsx-classification-Oroxin_A
Genes (33): ACHE ADK ADORA1 ADORA2A ADORA2B ADRA2A ADRA2C AKR1B1 CA1 CA12 CA2 CA9 CD38 ECE1 EGFR GBA1 IL2 LGALS3 LGALS9 MANBA MGMT MME MMP1 MMP7 MMP8 NMUR2 NOX4 NQO2 PTGS2 RPS6KA3 SLC29A1 TNF XDH

Column: FSN3-13-e70985-s005.xlsx-classification-2-Acridinecarboxylic_acid
Genes (31): AKR1C1 BCAT2 CCNC CCR1 CDK8 CXCL8 CYP2A6 DAO DUSP3 EDNRA ERN1 GRK2 HCAR2 ICAM1 ITGAL ITGB2 KIF11 KMO MAP3K8 NOTUM PIM1 PPARA PPP1CA PTGS1 PTPRC RPA1 SELE SLC16A1 SLC16A3 SRD5A2 TTR

Column: FSN3-13-e70985-s005.xlsx-classification-liriodendrin
Genes (9): ADORA1 AKR1B1 HIF1A MCL1 SOAT1 SOAT2 SRD5A1 TDP1 TYR

Column: FSN3-13-e70985-s005.xlsx-classification-n-butyl-β-D-fructopyranoside
Genes (67): ADA ADK ADORA1 ADORA2A ADORA3 ADRA1D ADRA2A ADRA2B ADRA2C AHCY APH1A APH1B CCNA1 CCNA2 CCNT1 CDA CDK1 CDK2 CDK9 CSNK2A1 CYP2D6 DAO DPP4 DRD1 DRD2 DRD3 FGF1 FGF2 FOLH1 FUCA1 GAA GAPDH GBA1 HEXA HEXB HPSE HSP90AA1 HSPA5 HSPA8 HTR1B HTR2A HTR2B HTR2C HTR6 KDM4E LGALS3 LGALS4 LGALS8 LIG1 MAPK1 MCL1 NCSTN OGA PIM1 PIN1 PNP PSEN1 PSEN2 PSENEN PTGES PTPN2 PYGM RORC STAT3 TK1 TYMS VEGFA

Column: FSN3-13-e70985-s005.xlsx-classification-2-Propen-1-one_1-_2_4-dihydroxyphenyl_-3-_4-_beta-D-glucopyranosyloxy_phenyl_-_2E_-
Genes (5): AKR1B1 EPHX2 PTPN1 SLC29A1 TYR

Column: FSN3-13-e70985-s005.xlsx-classification-sibiricoside_B_qt
Genes (61): ADCY1 ALOX5 APH1A APH1B AURKA BACE1 CCNE1 CCNE2 CCR1 CDC42BPA CDK2 CLK1 CLK2 CLK4 CSF1R DYRK1A DYRK1B EGFR EPHX2 F2R GSK3A GSK3B HDAC1 HDAC6 HSD11B1 HSP90AA1 IL2 JAK1 JAK2 MAP3K14 MAPK1 MAPK10 MAPK14 MAPK8 MAPK9 MMP1 MMP2 MMP3 MMP7 MMP8 MTOR NCSTN NR1H4 NR1I2 P2RX3 PARP1 PDE3A PDE3B PIK3CA PSEN1 PSEN2 PSENEN PTAFR PTGS1 PTPN1 REN ROCK2 SORD STAT3 SYK TKT

Column: FSN3-13-e70985-s005.xlsx-classification--Syringaresinol-O-beta-D-glucoside
Genes (10): ADORA1 HIF1A MCL1 MMP12 PTPN1 SLC28A2 SOAT1 SOAT2 TDP1 TYR

Column: FSN3-13-e70985-s005.xlsx-classification-Z_-nonadec-6-enoic_acid
Genes (101): ABHD6 ACHE ACP1 ADORA3 AGTR2 AKR1B10 ALOX5 ALOX5AP APH1A APH1B AR BACE1 BCHE BCL2 BCL2L2 CD81 CDC25A CDC25B CES1 CES2 CHRM2 CNR1 CPT1A CYP17A1 CYP19A1 CYP2C19 CYP51A1 CYSLTR1 DAGLA EPHX2 ESR2 FAAH FABP1 FABP3 FABP4 FABP5 FDFT1 FFAR1 FNTA FNTB G6PD HMGCR HNF4A HSD11B1 HSD11B2 LTB4R MAPK3 MMP12 NCSTN NOS2 NPC1L1 NR1H3 NR1H4 NR1I3 NR3C1 PDE4D PGR PLA2G1B PLA2G2C POLB PPARA PPARD PPARG PREP PRKCH PSEN1 PSEN2 PSENEN PTGDR PTGDR2 PTGER1 PTGER2 PTGER3 PTGER4 PTGES PTGES2 PTGIR PTGS1 PTGS2 PTPN1 PTPN11 PTPN2 PTPN6 PTPRF RORA RORC SAE1 SCD SERPINA6 SHBG SIGMAR1 SLC22A6 SLC6A2 SLC6A3 SLC6A4 SRD5A2 TACR1 TERT TOP1 TOP2A UBA2

Column: FSN3-13-e70985-s005.xlsx-classification-zhonghualiaoine_1
Genes (106): ABL1 ACACB ACKR3 ADORA1 ADORA2A AKR1C3 ALK APP AVPR1A BRD2 BRD3 BRD4 CCNA1 CCNA2 CCNC CCNT1 CCR1 CDC25A CDK2 CDK8 CDK9 CRHR1 CSF1R CYP19A1 CYP2C19 CYP2C9 CYP3A4 EGFR F10 FLT1 FNTA GABRA1 GABRA2 GABRA3 GABRA5 GABRB3 GABRG2 GRM1 GSK3B HCRTR1 HCRTR2 HDAC6 HMGCR HPGDS HSD11B1 HTR1A ICAM1 ITGAL ITGB2 JAK1 JAK2 KCNH2 KDR KIT MAP2K1 MAPK1 MAPK11 MAPK13 MAPK14 MAPK8 MAST3 MDM2 MET MTNR1A MTNR1B MTOR NPY5R NR1H2 NR1I2 NTRK1 OPRD1 P2RX3 PDE10A PDE2A PDE3A PDE3B PDE4B PDE7A PDGFRB PGGT1B PIK3C3 PIK3CA PIK3CB PIK3CD PIK3CG PRKCA PTGER1 PTGS1 PTPN1 PYGL RASGRP3 REN RORA ROS1 S1PR1 S1PR3 SCD SLC10A2 SLC16A1 SMO SYK TGFBR1 TNF TRPV1 UGT2B7 VDR

Column: FSN3-13-e70985-s005.xlsx-classification-R_-2_4-diaminobutanoic_acid
Genes (29): ADORA3 GABBR1 GABBR2 GABRA1 GABRA2 GABRA3 GABRB2 GABRG2 GABRR1 GRIA1 GRIA2 GRIA4 GRIK1 GRIK2 GRIK3 GRIK5 GRM1 GRM2 GRM3 GRM4 GRM5 GRM6 GRM7 GRM8 SLC1A1 SLC6A1 SLC6A11 SLC6A12 SLC6A13

Column: FSN3-13-e70985-s005.xlsx-classification-3-_ethoxymethyl_-6_7-dihydroindolizin-8_5H_-one
Genes (35): ADORA2B ALOX5 AOC3 AR BRD2 CHRM1 CHRM2 CHRM3 CHRM4 CHRM5 CTSB CTSC CTSF CTSK CTSL CTSV CYP19A1 CYP1B1 DRD3 GABRA1 GABRA4 GABRA5 GABRA6 GABRB3 GABRG2 HSD17B2 LIPE MAOB MTNR1A NOS2 PABPC1 PDE10A SIGMAR1 TBXAS1 TNKS2

Column: FSN3-13-e70985-s005.xlsx-classification-R_-3-_2-hydroxy-3_4-dimethoxyphenyl_chroman-7-ol
Genes (101): ABL1 ADAM10 ADAM17 ADORA2A AKR1B10 AKT1 ALOX12 ALOX15 ALOX15B ALPL AURKA AURKB BMP1 BRAF CA1 CA12 CA2 CA9 CASP3 CASP7 CCND1 CCND2 CCND3 CCNE1 CCNE2 CDC7 CDK1 CDK2 CDK3 CDK4 CHEK1 COMT CSNK1G1 CTSS CYP19A1 DBF4 DNM1 ECE1 EGFR EPHB2 EZR FLT1 GSK3B HDAC10 HDAC11 HDAC2 HDAC3 HDAC4 HDAC5 HDAC7 HDAC9 HSD17B2 HSD17B3 HSP90AA1 HTT KDR LCK LNPEP MAOB MAPK1 MAPKAPK2 MBD2 MET MIF MKNK1 MMP1 MMP16 MMP25 MMP7 MMP8 MTOR NCOR1 NCOR2 NR4A1 PDE10A PDE7A PDK1 PIK3CA PIK3CB PIK3CD PIK3CG PIK3R1 PIM1 PIM2 PIM3 PLK1 PTGS1 RAF1 RET ROCK1 RPS6KA1 RPS6KA2 SIGMAR1 SRC SYK TAAR1 TBK1 TOP1 TYR VCP WEE1

Column: FSN3-13-e70985-s005.xlsx-classification-3-_butoxymethyl_-6_7-dihydroindolizin-8_5H_-one
Genes (86): ADORA1 ADORA2A ADORA2B ADORA3 ADRA1A ADRA1D ADRA2A ADRA2B ADRA2C ADRB1 ADRB3 AGTR2 ALOX5 AR BRD2 BRD3 CASR CCR5 CDC25B CHRM1 CHRM2 CHRM3 CHRM4 CHRM5 CRHR1 CTSB CTSC CTSF CTSK CTSL CTSV CYP11B1 CYP11B2 CYP17A1 CYP19A1 CYP1A2 CYP1B1 CYP2C19 CYP2C9 CYP2D6 CYP3A4 CYP51A1 DRD1 DRD3 ESR1 ESR2 FNTA FNTB FYN GABRA5 GABRB3 GABRG2 GRM5 GSK3B HCRTR1 HRH2 HSD17B2 HTR1B HTR2A HTR2B HTR2C HTR6 IDO1 IMPDH2 KCNA5 KIF11 MAOB MDM2 MMP9 MTNR1A MTNR1B NLRP3 NOS2 P2RX7 PABPC1 PLA2G7 PREP SIGMAR1 TACR2 TBXAS1 TLR9 TNKS2 TNNC1 TNNI3 TNNT2 TSPO

Column: FSN3-13-e70985-s005.xlsx-Summary-ABCB1
Genes (611): ABCC1 ABCG2 ABHD6 ABL1 ACACB ACHE ACKR3 ACP1 ACVR1 ADA ADAM10 ADAM17 ADCY1 ADK ADORA1 ADORA2A ADORA2B ADORA3 ADRA1A ADRA1D ADRA2A ADRA2B ADRA2C ADRB1 ADRB3 AGTR1 AGTR2 AHCY AHR AKR1B1 AKR1B10 AKR1C1 AKR1C2 AKR1C3 AKT1 ALB ALDH2 ALK ALOX12 ALOX15 ALOX15B ALOX5 ALOX5AP ALPG ALPL AMY1A AOC3 APEX1 APH1A APH1B APP AR ARG1 AURKA AURKB AVPR1A AVPR2 AXL BACE1 BCAT2 BCHE BCL2 BCL2L1 BCL2L2 BMP1 BRAF BRD2 BRD3 BRD4 CA1 CA12 CA13 CA14 CA2 CA3 CA4 CA5A CA5B CA6 CA7 CA9 CALM1 CAMK2B CASP1 CASP3 CASP7 CASR CBR1 CCKAR CCKBR CCNA1 CCNA2 CCNB1 CCNB2 CCNB3 CCNC CCND1 CCND2 CCND3 CCNE1 CCNE2 CCNT1 CCR1 CCR5 CD38 CD81 CDA CDC25A CDC25B CDC25C CDC42BPA CDC7 CDK1 CDK2 CDK3 CDK4 CDK5 CDK5R1 CDK6 CDK8 CDK9 CERT1 CES1 CES2 CFD CFTR CHEK1 CHRM1 CHRM2 CHRM3 CHRM4 CHRM5 CHRNA7 CISD1 CLK1 CLK2 CLK4 CNR1 CNR2 COMT CPT1A CRHR1 CSF1R CSNK1G1 CSNK2A1 CTSB CTSC CTSF CTSK CTSL CTSS CTSV CXCL8 CXCR1 CXCR2 CYP11B1 CYP11B2 CYP17A1 CYP19A1 CYP1A1 CYP1A2 CYP1B1 CYP24A1 CYP2A6 CYP2C19 CYP2C9 CYP2D6 CYP3A4 CYP51A1 CYSLTR1 DAGLA DAO DAPK1 DBF4 DGAT1 DHCR7 DHODH DNM1 DPP4 DRD1 DRD2 DRD3 DRD4 DUSP3 DYRK1A DYRK1B ECE1 EDNRA EEF2K EGFR EGLN1 EIF2AK3 EIF4A1 EPHB2 EPHX2 ERN1 ESR1 ESR2 ESRRA ESRRB EZR F10 F2 F2R F3 FAAH FABP1 FABP3 FABP4 FABP5 FASN FBP1 FCER2 FDFT1 FFAR1 FGF1 FGF2 FGFR1 FLT1 FLT3 FNTA FNTB FOLH1 FUCA1 FUT7 FYN G6PD GAA GABBR1 GABBR2 GABRA1 GABRA2 GABRA3 GABRA4 GABRA5 GABRA6 GABRB2 GABRB3 GABRG2 GABRR1 GAPDH GBA1 GCGR GLO1 GLRA1 GLRA2 GPR18 GPR35 GPR55 GRIA1 GRIA2 GRIA4 GRIK1 GRIK2 GRIK3 GRIK5 GRK2 GRK6 GRM1 GRM2 GRM3 GRM4 GRM5 GRM6 GRM7 GRM8 GSK3A GSK3B GSTA1 HCAR2 HCK HCRTR1 HCRTR2 HDAC1 HDAC10 HDAC11 HDAC2 HDAC3 HDAC4 HDAC5 HDAC6 HDAC7 HDAC8 HDAC9 HEXA HEXB HIF1A HMGCR HNF4A HPGDS HPSE HRAS HRH2 HSD11B1 HSD11B2 HSD17B1 HSD17B14 HSD17B2 HSD17B3 HSP90AA1 HSP90AB1 HSPA5 HSPA8 HTR1A HTR1B HTR2A HTR2B HTR2C HTR3A HTR6 HTT ICAM1 IDO1 IGF1R IGFBP3 IKBKB IL2 IMPDH1 IMPDH2 INCENP INSR ITGAL ITGB2 JAK1 JAK2 JAK3 KCNA3 KCNA5 KCNH2 KCNMA1 KDM1A KDM4E KDR KIF11 KIT KLK1 KLK2 KMO LAP3 LCK LDHA LDHB LGALS3 LGALS4 LGALS8 LGALS9 LIG1 LIPE LNPEP LTB4R MANBA MAOA MAOB MAP2K1 MAP3K12 MAP3K14 MAP3K7 MAP3K8 MAPK1 MAPK10 MAPK11 MAPK13 MAPK14 MAPK3 MAPK8 MAPK9 MAPKAPK2 MAPT MAST3 MBD2 MCL1 MDM2 MET MGAM MGMT MIF MKNK1 MME MMP1 MMP12 MMP13 MMP14 MMP16 MMP2 MMP25 MMP3 MMP7 MMP8 MMP9 MPG MPI MPO MTNR1A MTNR1B MTOR MYLK NAE1 NCOR1 NCOR2 NCSTN NEK2 NEK6 NLRP3 NMUR2 NOS2 NOTUM NOX4 NPC1L1 NPY5R NQO2 NR1H2 NR1H3 NR1H4 NR1I2 NR1I3 NR3C1 NR3C2 NR4A1 NTRK1 NTRK2 OGA OPRD1 OPRK1 OPRL1 OPRM1 P2RX3 P2RX7 PABPC1 PARP1 PCSK7 PDE10A PDE2A PDE3A PDE3B PDE4B PDE4D PDE5A PDE7A PDGFRA PDGFRB PDK1 PDPK1 PFKFB3 PGF PGGT1B PGK1 PGR PI4KB PIK3C3 PIK3CA PIK3CB PIK3CD PIK3CG PIK3R1 PIM1 PIM2 PIM3 PIN1 PKN1 PLA2G10 PLA2G1B PLA2G2A PLA2G2C PLA2G4A PLA2G5 PLA2G7 PLAA PLAT PLAU PLG PLK1 PNP POLB PON1 PPARA PPARD PPARG PPM1A PPP1CA PREP PRF1 PRKCA PRKCH PRKDC PSEN1 PSEN2 PSENEN PTAFR PTGDR PTGDR2 PTGER1 PTGER2 PTGER3 PTGER4 PTGES PTGES2 PTGIR PTGS1 PTGS2 PTK2 PTK6 PTPN1 PTPN11 PTPN2 PTPN6 PTPRC PTPRF PTPRS PYGB PYGL PYGM RAF1 RARA RARG RASGRP3 REN RET ROCK1 ROCK2 RORA RORC ROS1 RPA1 RPS6KA1 RPS6KA2 RPS6KA3 RPS6KA5 RPS6KB1 RXRA S1PR1 S1PR3 SAE1 SCD SELE SERPINA6 SERPINE1 SHBG SHH SIGMAR1 SIRT1 SIRT2 SLC10A2 SLC16A1 SLC16A3 SLC1A1 SLC22A12 SLC22A6 SLC28A2 SLC28A3 SLC29A1 SLC5A1 SLC5A2 SLC5A4 SLC6A1 SLC6A11 SLC6A12 SLC6A13 SLC6A2 SLC6A3 SLC6A4 SMO SNCA SOAT1 SOAT2 SORD SQLE SRC SRD5A1 SRD5A2 SREBF2 ST6GAL1 STAT3 STS SYK TAAR1 TACR1 TACR2 TAS2R31 TBK1 TBXAS1 TDP1 TERT TGFBR1 TK1 TKT TLR9 TNF TNKS TNKS2 TNNC1 TNNI3 TNNT2 TOP1 TOP2A TRPM8 TRPV1 TSPO TTK TTR TUBB1 TYMP TYMS TYR UBA2 UGT2B7 VCP VDR VEGFA WEE1 XDH YWHAG

Column: FSN3-13-e70985-s002.xlsx-Sheet1-XDH
Genes (91): ABCC1 ABCG2 ABL1 ADA ADK ADRA2A ADRB3 ALB ALDH2 ALK APEX1 BCL2 BCL2L1 CASP3 CASR CCNA2 CCND2 CCND3 CCR1 CD38 CDK1 CDK4 CDK6 CFTR CXCL8 CYP11B2 CYP17A1 CYP1A1 CYP1A2 CYP2C19 CYP2C9 CYP2D6 CYP3A4 DRD2 ESRRB FASN FBP1 FCER2 G6PD GAA HDAC1 HNF4A HTR1A HTR2A HTR3A ICAM1 IGF1R IMPDH2 JAK2 LCK LDHA LIPE MAOA MAPK1 MAPK8 MCL1 MDM2 MME MPI NLRP3 P2RX7 PARP1 PDGFRA PIK3CG PLAT PNP PPARG PTGS2 PTPN6 PYGB PYGL PYGM REN SERPINE1 SIRT1 SLC16A1 SLC22A12 SLC22A6 SLC28A2 SLC29A1 SLC6A3 SMO SYK TLR9 TNF TOP1 TOP2A TTR TYMS UGT2B7 VEGFA

Column: FSN3-13-e70985-s001.docx-1-Target
Genes (30): ABCG2 ABL1 ALB BCL2 BCL2L1 CASP3 CCNA2 CDK1 CDK4 CXCL8 CYP1A1 CYP3A4 G6PD HDAC1 HNF4A ICAM1 IGF1R JAK2 MAOA MAPK1 MAPK8 MCL1 MDM2 PARP1 PPARG PTGS2 SIRT1 SYK TNF XDH

Column: FSN3-13-e70985-s001.docx-1-Target_1
Genes (30): ABCC1 ADA ALK APEX1 CCND2 CCND3 CD38 CDK6 CYP1A2 CYP2C19 CYP2C9 CYP2D6 DRD2 FASN LCK LDHA LIPE NLRP3 PDGFRA PLAT PNP PYGB REN SERPINE1 SLC6A3 SMO TLR9 TOP1 TOP2A TYMS
